Gene lists read by software from the paper's tables and supplementary files (Rummagene). Names were converted to human gene symbols, whatever the organism studied; row order is not kept.

Genes (10): KLHDC7A PPM1J C9 CPS1 SLC47A1 RPL3L CACNA1S EDEM3 SLC22A2 CERS2
Column: v1.xml-Table_1-Gene

Paper: PMC6698888
